Paper: PMC4824641
Gene lists read by software from the paper's tables and supplementary files (Rummagene). Names were converted to human gene symbols, whatever the organism studied; row order is not kept.

Column: NIHMS741150-supplement-3.xlsx-3_UTR-geneSym
Caption: We identified RNase footprints for 112 C/D box RNAs and 68 H/ACA box RNAs (**Table S1**)
Genes (61): ABCF2 ACTG1 ACTR2 ALDH9A1 AMD1 APOA1 ATP5MC3 ATP6V0D2 BRWD1 C2CD4A CAV1 CCDC9B CITED2 CLEC2D CMC2 COPE COPS9 CTSB EDARADD EEF2 EMP2 F3 FGF5 GTF2H5 H1-0 H2AC15 H3-3B H3C1 HMGB2 HNRNPA2B1 IFITM3 KDM6B LOC389831 MCM4 MGAT1 MIF MT2A PAQR5 PFAS PRP4K PSMB2 PTCH2 RPL29 RPL35A RPS19 RPS3A S100A9 SDC1 SRP72 SRSF2 SRSF3 ST8SIA1 TAF1D TMC5 TMC7 TNPO2 TP53 TPP1 TRIM56 UBA52 ZNF146
